Paper: PMC11218304
Gene lists read by software from the paper's tables and supplementary files (Rummagene). Names were converted to human gene symbols, whatever the organism studied; row order is not kept.

Column: 12864_2024_Article_10538.nxml-Table_1-ALS_Definite
Genes (11): FUS, KIF5A, TARDBP, VCP, PFN1, TBK1, OPTN, ANXA11, NEK1, UBQLN2, SOD1

Column: 12864_2024_Article_10538.nxml-Table_1-ALS_Plus
Genes (19): SETX, SPTLC2, ERLIN1, DYNC1H1, SPG11, VAPB, GRN, SLC52A3, AR, DCTN1, SPTLC1, SIGMAR1, MAPT, HTT, ERLIN2, ATXN2, ALS2, CHMP2B, SLC52A2

Column: 12864_2024_Article_10538.nxml-Table_1-ALS_Limited
Genes (21): GLE1, NUP50, DNAJC7, CYLD, CAV1, ERBB4, DAO, GLT8D1, ANG, ARPP21, CAV2, TAF15, EWSR1, PRPH, TIA1, FIG4, NEFH, LGALSL, CCNF, KANK1, SS18L1
